Paper: PMC5940770 (part 39 of 49)
Gene lists read by software from the paper's tables and supplementary files (Rummagene). Names were converted to human gene symbols, whatever the organism studied; row order is not kept.

Column: 41598_2018_25357_MOESM4_ESM.xlsx-Pathway_database-Unnamed_641
Caption: we queried the induced DE genes in the MSigDB database32. Nine of the top 1**5**  Supplementary table 5
Genes (41): ZNF281 VEGFA MYL11 KCNC3 NOLC1 ZIC1 SLC1A4 MYL5 GPR34 SUPT4H1 NDUFS7 EGLN1 SNRNP200 NGLY1 NHLH2 TSPAN6 OPCML NOX4 OPRM1 LCK HTR1A VRK1 KCTD13 MED17 TCF25 FLT1 PCNA POU1F1 PSMD2 SRPK1 SLC44A1 TMEM9B OR9K2 TSC1 KCNE1 MMP7 PLCG2 ZFPM2 OR5P2 KCNA4 ADGRD2

Column: 41598_2018_25357_MOESM4_ESM.xlsx-Pathway_database-Unnamed_642
Caption: we queried the induced DE genes in the MSigDB database32. Nine of the top 1**5**  Supplementary table 5
Genes (41): POU2F3 ZNF345 KCNA5 MYL6 PML MMP8 FLT3 OR5P3 TTK KCNE2 KCNC4 PDCD7 NPAS1 EHD4 GPR15 OR9Q1 HTR1B MED18 NDUFS8 VRK2 SUPT5H SRSF10 NONO ZHX1 LCT MYO16 TCF3 ZNF675 OPN1LW NINJ1 OR10J1 NIM1K VHL SLC44A2 KDM4A TSHR TNFRSF10B GPR35 SLC1A5 SNRNP40 PSMD3

Column: 41598_2018_25357_MOESM4_ESM.xlsx-Pathway_database-Unnamed_643
Caption: we queried the induced DE genes in the MSigDB database32. Nine of the top 1**5**  Supplementary table 5
Genes (40): LDLR KCNA6 NLRP12 ZHX2 POU3F3 GPR37 TADA3 TSPAN6 NECAB3 FLT4 NPAS2 NINJ2 OR9Q2 GPR17 MMP9 MYL6B OPN1MW NSD3 VPS72 MED21 NOP14 OR8U3 TCF4 PSMD4 UBB KCND3 KCNG3 SLC1A6 SLC46A1 KDM5A ZNF350 SNRNP70 SRSF12 OR1D2 PFKFB1 POM121 EHHADH TNFRSF11A HTR1D MYO18B

Column: 41598_2018_25357_MOESM4_ESM.xlsx-Pathway_database-Unnamed_644
Caption: we queried the induced DE genes in the MSigDB database32. Nine of the top 1**5**  Supplementary table 5
Genes (40): ZHX3 FLVCR1 PSMD5 OXER1 STAT2 TCF7 OR1D4 TAF1L SNRPA1 TYROBP GPR176 OPN1SW NKX2-2 NMT1 ZNF396 MNAT1 HTR1E LDLRAP1 MED22 NOP56 SLC4A1 UBE2C KCNE1 KCNB2 KDM5B WNK1 VWC2 TNFRSF1A NEDD8 PFKL NPHP3 MYL9 MYO1A EIF1 KCNJ6 POU4F1 OR5T1 SLC1A7 PPM1B GPR39

Column: 41598_2018_25357_MOESM4_ESM.xlsx-Pathway_database-Unnamed_645
Caption: we queried the induced DE genes in the MSigDB database32. Nine of the top 1**5**  Supplementary table 5
Genes (40): STAT3 OR1E2 KEL NEK11 PFKM PPP2CA ACKR5 PSMD7 GPR4 MED23 MOB1B MYL11 UBE2N UBE2D1 EIF2A NPPB POU4F2 TNFRSF25 OPN3 FOLH1 OR5T2 TAF6L ZMIZ2 KDELR1 KCNE5 LETM1 WNK2 NMT2 MYO1C NKX2-6 ZNF423 TCF7L2 HTR1F SNRPB NOP58 OXT SLC20A1 SLC4A11 KCNC1 WARS1

Column: 41598_2018_25357_MOESM4_ESM.xlsx-Pathway_database-Unnamed_646
Caption: we queried the induced DE genes in the MSigDB database32. Nine of the top 1**5**  Supplementary table 5
Genes (40): GPR183 UBE2V1 KCNE2 PGGT1B STK36 SNRPB2 SLC20A2 MYO3A KCNC3 POU6F1 MED24 SLC4A2 TNFRSF8 GPR42 MYO16 TAF8 ZNF593 MOGS PSMD8 WWP1 NOTCH2 FOLR1 NEK4 KHDRBS1 NNAT WNK3 PPP2CB KDELR2 TCFL5 NKX3-1 LGR5 NPR1 UBE2N OR3A2 EIF2AK3 ZMYND11 OPRD1 OR5T3 OXTR HTR2A

Column: 41598_2018_25357_MOESM4_ESM.xlsx-Pathway_database-Unnamed_647
Caption: we queried the induced DE genes in the MSigDB database32. Nine of the top 1**5**  Supplementary table 5
Genes (40): LHCGR OR5V1 TNFRSF9 KCNG2 FOLR3 WNK4 UBE2V1 XIAP UBR5 OPRK1 SLC22A1 OR52A1 PTGDR2 EIF2B1 ZNF136 NOTCH4 ZNF675 SLC5A1 HTR2B TARBP1 NEK6 P2RY1 STUB1 MYO18B NKX6-1 MED26 KCNC4 PSME1 TEAD4 SNRPC GPR19 POU6F2 MPDU1 MYO6 PUM3 NOD1 PPP2R1A NPR3 KHSRP PHF12

Column: 41598_2018_25357_MOESM4_ESM.xlsx-Pathway_database-Unnamed_648
Caption: we queried the induced DE genes in the MSigDB database32. Nine of the top 1**5**  Supplementary table 5
Genes (39): ECPAS KCNH1 DELE1 P2RY10 PSME2 PPARD ORAI1 NF2 OPRL1 UNC13B OR5W2 LIFR GPR45 TFAM HTR3A SNRPD1 GPR20 NPTN SLC22A12 PHF21A TNFSF10 YAF2 NPC1L1 MRPL10 MYO7A FPR1 MYO1A SUB1 ZNF143 PPP2R1B TARBP2 MED27 NLGN1 NOVA1 SLC6A2 VAPA WWP1 EIF2B2 KCND3

Column: 41598_2018_25357_MOESM4_ESM.xlsx-Pathway_database-Unnamed_649
Caption: we queried the induced DE genes in the MSigDB database32. Nine of the top 1**5**  Supplementary table 5
Genes (38): NPLOC4 OR6A2 YRDC FPR2 KCNH2 NPTX1 MYO1C WWP2 NME2 TNFSF12 PHF5A LILRB2 P2RY11 GPR21 TFAP2A NFS1 TBX10 SLC22A13 GPR50 MED30 SLC6A3 EIF2B3 MRPL23 MYO9B SUDS3 PPP1R17 OPRM1 PPP2R5A PSME3 NPAS2 OSMR VAPB KCNE1 SNRPD2 UTF1 ZNF146 ECPAS HTR3B

Column: 41598_2018_25357_MOESM4_ESM.xlsx-Pathway_database-Unnamed_650
Caption: we queried the induced DE genes in the MSigDB database32. Nine of the top 1**5**  Supplementary table 5
Genes (39): YWHAH NFYC SUFU TFAP2B SLC6A4 IQCN TNFSF13 UTP11 KCNH4 NR0B1 MYOM1 NMUR2 OR10J1 MYO3A GPR22 TBX19 LILRB3 HTR4 OXTR PTF1A SNRPD3 PHKA2 KCNE5 EIF2B4 VAV3 P2RY12 MRPL3 GPR52 FPR3 NPM1 YES1 ZNF148 NR4A3 PPP2R5D KIN PPP2R5B SLC22A14 MED4 OR6B1

Column: 41598_2018_25357_MOESM4_ESM.xlsx-Pathway_database-Unnamed_651
Caption: we queried the induced DE genes in the MSigDB database32. Nine of the top 1**5**  Supplementary table 5
Genes (39): TBX2 SUMO1 P2RX1 SLC6A7 MRPL41 SLC22A16 NR0B1 TNFSF13B PIGA NAA15 P2RY13 PUF60 TFAP2C YWHAZ EIF2B5 PPP2R5C HTR5A FRS2 LIMA1 MYO6 MED6 VAPA NNAT VCP KLF10 SNRPF GPR25 GPR55 KCNJ1 PPT1 NRG1 MAP3K20 NR2C2 CCAR2 OR6B2 KCNE2 OR1D2 NGLY1 ZNF157

Column: 41598_2018_25357_MOESM4_ESM.xlsx-Pathway_database-Unnamed_652
Caption: we queried the induced DE genes in the MSigDB database32. Nine of the top 1**5**  Supplementary table 5
Genes (38): NR2E1 VEGFA AGO1 OR6B3 HTR6 SNRPG NR0B2 OR1D4 TBX21 KCNG2 SUPT3H MRPL51 KIF15 PIGK P2RX3 PPP2R5D PRDX1 KCNJ10 GPR6 TFAP4 MED7 FRZB P2RY14 TNFSF14 SLC7A10 GPR3 KLF11 NAA16 NIM1K MAP3K20 VDAC1 LNPEP PURA ZNF174 MYO7A SLC67A1 NOG NSD1

Column: 41598_2018_25357_MOESM4_ESM.xlsx-Pathway_database-Unnamed_653
Caption: we queried the induced DE genes in the MSigDB database32. Nine of the top 1**5**  Supplementary table 5
Genes (38): FSHR EIF2S1 MRPL52 GPR31 OR6C1 KCNJ11 KCNH1 VIPR1 GPR65 SNRPN NLRP12 NAP1L1 PIGS LPAR2 KIF1B ZNF177 PURB NOTCH1 TBX22 P2RX4 TNFSF4 SUPT4H1 VEGFB P2RY2 NUAK2 ZBTB16 SLC7A2 KLF12 PRELP OR1E2 HTR7 TFB2M SLC22A2 NR5A1 MED8 MYO9B PPP2R5E NR1D2

Column: 41598_2018_25357_MOESM4_ESM.xlsx-Pathway_database-Unnamed_654
Caption: we queried the induced DE genes in the MSigDB database32. Nine of the top 1**5**  Supplementary table 5
Genes (38): KCNJ14 P2RY4 PIGT OR6C2 VIP PXN ICAM1 OR3A2 MEF2A NR1H2 GPR32 LPAR3 KCNH2 NR5A2 TFCP2 NUBP1 SLC7A4 KIF1C PRKACA TBX3 MRPL55 FUT1 KLF13 P2RX5 SLC22A3 EIF2S2 NOTCH2 TNFSF8 NMT1 SUPT5H ZNF189 SNW1 VOPP1 PRKACG MYOM1 NAP1L2 GPR68 ZBTB17

Column: 41598_2018_25357_MOESM4_ESM.xlsx-Pathway_database-Unnamed_655
Caption: we queried the induced DE genes in the MSigDB database32. Nine of the top 1**5**  Supplementary table 5
Genes (38): ZNF202 NAP1L3 SOD2 MEF2B KCNJ15 WASF2 P2RX6 GPR34 MRPS24 FUT7 OR52A1 ICAM2 VIPR1 SLC22A4 NOTCH4 NAA15 ZBTB32 KLF4 LPAR4 PRKACB OR6C3 EIF3A TADA3 TFDP1 PYCARD NR1I2 NRCAM KIF20A NUP205 PIGU GPR75 P2RY6 KCNH4 SLC7A5 NMT2 TNK2 PRL TBX5

Column: 41598_2018_25357_MOESM4_ESM.xlsx-Pathway_database-Unnamed_656
Caption: we queried the induced DE genes in the MSigDB database32. Nine of the top 1**5**  Supplementary table 5
Genes (38): KCNJ1 EIF3B GPR35 KCNJ2 KIF20B SLC7A6 NNAT TAF1L MEFV PDE10A NRDC PRKACG OR6C4 PROK2 GPR85 ORAI1 IRAG2 ICAM3 PIGY KLF5 P2RX7 MRPS7 TGFB1 TCEAL1 ZBTB18 SLC22A5 NPAS1 PYDC1 FXYD1 OGT ZEB1 NR2C2 VOPP1 TOP2A WLS NAP1L4 NAA16 SOX12

Column: 41598_2018_25357_MOESM4_ESM.xlsx-Pathway_database-Unnamed_657
Caption: we queried the induced DE genes in the MSigDB database32. Nine of the top 1**5**  Supplementary table 5
Genes (38): VWC2 TAF6L NRGN SOX18 SLC22A6 OLR1 KCNJ3 ZNF24 PRKCB NAP1L1 TP53 TGFB1I1 OR6F1 KLF7 GPR37 OSMR ICAM4 NR2E3 SLC7A7 FXYD3 EIF3C PDE11A PIK3R1 WNK1 NARF NOD1 KCNJ10 PROP1 P2RY1 RABGAP1 MEN1 NPAS2 KIF5B ELOC ZBTB14 GPHRA LRP1 MSRA

Column: 41598_2018_25357_MOESM4_ESM.xlsx-Pathway_database-Unnamed_658
Caption: we queried the induced DE genes in the MSigDB database32. Nine of the top 1**5**  Supplementary table 5
Genes (38): TAF8 ICAM5 METTL3 PDE1A OXTR WLS GPR39 MSRB2 TP53BP2 OR6K2 ZHX1 SLC7A8 NRL GPRC5A EIF3D NPHP3 TGFBR1 WNK2 NPC1L1 NBEA RAD50 KLF9 KCNJ4 NR2F2 NAP1L2 P2RY11 LRP12 PRKCD FXYD5 PROX1 PITX2 OXSR1 KCNJ11 SLC22A7 SOX21 ELOA ZNF254 KIFAP3

Column: 41598_2018_25357_MOESM4_ESM.xlsx-Pathway_database-Unnamed_659
Caption: we queried the induced DE genes in the MSigDB database32. Nine of the top 1**5**  Supplementary table 5
Genes (38): NBN KLC1 PRKCQ LRRC32 SOX30 NAP1L3 IFITM1 XRCC6 PRPS1 GPRC5C NPLOC4 ZHX2 KPNA1 P2RX1 OR6K3 SLC7A9 WNK3 TCF12 EIF3E NRP1 KCNJ5 TP63 NR3C1 RAE1 FXYD6 MSRB3 GPR4 SLC22A8 P4HB KCNJ14 ZNF263 PDE1B NPM2 TGFBRAP1 P2RY2 TARBP1 PMF1 MGMT

Column: 41598_2018_25357_MOESM4_ESM.xlsx-Pathway_database-Unnamed_660
Caption: we queried the induced DE genes in the MSigDB database32. Nine of the top 1**5**  Supplementary table 5
Genes (38): ZHX3 YAF2 KCNJ6 NPPB NRP2 SLC23A1 IFITM3 NIFK OR6K6 NAP1L4 P2RY4 TP73 LTB4R GPS1 WNK4 SLC8A1 NCBP1 KLC2 PDE2A EIF3F TCF15 RANBP2 MTERF1 TARBP2 KPNA2 TGIF1 PRKCSH NR4A3 PABPC4 PSPN P2RX3 NR5A1 POLA1 SOX5 ZNF274 GPR42 FYN KCNJ15

Column: 41598_2018_25357_MOESM4_ESM.xlsx-Pathway_database-Unnamed_661
Caption: we queried the induced DE genes in the MSigDB database32. Nine of the top 1**5**  Supplementary table 5
Genes (38): SP1 NPR1 TCF19 TPD52L1 NUCLEOLIN EIF3H PTGDR2 ZMYND11 MTIF2 ZNF281 KCNJ2 RANBP9 OR6M1 KCNJ8 NRG1 SLCO1A2 PADI4 FZD10 GPS2 KPTN PDE3A MLF1 YWHAH SLC23A2 NARF PTCH1 NR5A2 XCR1 TBX10 IFNAR1 P2RX4 THRA P2RY6 KRT7 NRSN1 POLR1C PRKG1 LTB4R2

Column: 41598_2018_25357_MOESM4_ESM.xlsx-Pathway_database-Unnamed_662
Caption: we queried the induced DE genes in the MSigDB database32. Nine of the top 1**5**  Supplementary table 5
Genes (38): SLCO1B1 NR6A1 ZNF136 PALM NRTN P2RX5 YWHAE RANGAP1 NCOA6 KCNK1 PAIP1 NSD1 MAP3K20 KCNJ3 POLR2A MTIF3 GPR45 TCF25 PRL OR6N1 PTCH2 TBX19 ZNF282 GPSM2 IFNAR2 KRT19 PDE3B SLC25A1 LARGE1 FZD2 EIF3I NBEA SP100 MLH3 THRAP3 NPR3 TPP1 LTK

Column: 41598_2018_25357_MOESM4_ESM.xlsx-Pathway_database-Unnamed_663
Caption: we queried the induced DE genes in the MSigDB database32. Nine of the top 1**5**  Supplementary table 5
Genes (38): NRXN1 SP2 LATS1 SLCO1B3 KCNK3 FZD3 ZNF345 IFNGR1 TCF3 PDE4B NCR1 LY6E TBX2 NUAK2 SLC25A10 OR6N2 PRLR GPR50 KCNJ4 MTMR3 EIF3J ZNF148 RBBP5 TPPP YWHAH NRF1 PTEN ZAP70 P2RX6 NPTN GPX1 TIAL1 PCDH1 KMT2A PAIP2 NBN KRTCAP2 POLR2B

Column: 41598_2018_25357_MOESM4_ESM.xlsx-Pathway_database-Unnamed_664
Caption: we queried the induced DE genes in the MSigDB database32. Nine of the top 1**5**  Supplementary table 5
Genes (37): ZBTB38 P2RX7 LATS2 RBM14 NRG1 KCNK5 FZD4 GRAP MTMR7 PROS1 NUBP1 PCDH11X MAP3K20 TBX21 IFNGR2 EIF4A1 OR6Q1 KTN1 MT-ND1 LY75 KCNJ5 NRXN3 TCF4 NCBP1 TIMELESS SLCO2A1 POLR2D NPTX1 PAIP2B PTF1A ZNF35 SLC25A11 TRADD ZNF157 SP3 PDE4C GPR52

Column: 41598_2018_25357_MOESM4_ESM.xlsx-Pathway_database-Unnamed_665
Caption: we queried the induced DE genes in the MSigDB database32. Nine of the top 1**5**  Supplementary table 5
Genes (38): SP4 L2HGDH TBX22 PRSS2 POLR2E EIF4A2 LCK NDC80 ZNF174 MLLT1 TRAF2 TCF7 RELA PCDH12 KCNJ6 ZNF350 FZD5 ZBTB33 PDE4D ZDHHC13 SLN NUP205 PAK1 SLC25A12 LYN MTOR TLE1 IGF2R GPR55 NTF3 P2RY1 PTH OR6S1 NR0B1 NUCLEOLIN KCNK6 GRAP2 NRIP1

Column: 41598_2018_25357_MOESM4_ESM.xlsx-Pathway_database-Unnamed_666
Caption: we queried the induced DE genes in the MSigDB database32. Nine of the top 1**5**  Supplementary table 5
Genes (38): IGSF1 LAMB1 TMF1 ZDHHC17 PAK2 NR2C2 TBX3 LCMT1 NTNG1 ZNF177 ZDHHC13 REPIN1 POLR2J FZD6 KCNMA1 SLC25A13 GRB10 PCDH7 SMAD3 OGT ZNF354A MTRF1 PTH1R PSMA1 SPI1 LYPD3 NCOA6 MLLT3 ADGRG1 NDE1 TCF7L2 EIF4A3 P2RY11 OR6T1 KCNJ8 TRAF3 NRL PDE7A

Column: 41598_2018_25357_MOESM4_ESM.xlsx-Pathway_database-Unnamed_667
Caption: we queried the induced DE genes in the MSigDB database32. Nine of the top 1**5**  Supplementary table 5
Genes (38): LYVE1 RFC1 SMG1 TCFL5 ZNF189 PDE7B OR6V1 MUC20 NTNG2 SPIB IGSF6 GPR6 NCR1 KCNMB2 SLC25A14 TNF ZDHHC17 LDB1 KCNK1 FZD7 OLR1 EIF4B NR2E1 P2RY2 PSMA2 ZNF367 PAM NDUFA1 ZMIZ2 NSD1 TBX5 GRB14 MLX TRAF3IP2 PTHLH POLR2L LAMP1 PCDH8

Column: 41598_2018_25357_MOESM4_ESM.xlsx-Pathway_database-Unnamed_668
Caption: we queried the induced DE genes in the MSigDB database32. Nine of the top 1**5**  Supplementary table 5
Genes (38): EIF4E NSUN2 FZD8 RFC2 P2RY4 IL10RA NDUFA13 M6PR MYH11 PCDHA1 ZNF202 MMS19 PTN ADGRG2 LAMP2 OXSR1 KCNMB3 MT-ND1 TNFRSF1A NR5A1 GRB2 PAPPA2 PDE8A SPOP PSMA3 CRIPTO ZNF423 TCEAL1 POLR3C SLC25A15 NUMBL TRAF5 OR6X1 ZNF396 ZNF675 KCNK3 LDLR SMG5

Column: 41598_2018_25357_MOESM4_ESM.xlsx-Pathway_database-Unnamed_669
Caption: we queried the induced DE genes in the MSigDB database32. Nine of the top 1**5**  Supplementary table 5
Genes (37): MYH9 POLR3G NDC80 KCNMB4 GPR65 NR5A2 SQSTM1 LAMP3 PDE8B MAEA MOB1B PSMA4 TRAF6 PRKN SMG6 P2RY6 SLC25A17 ELOC KCNK5 IL10RB PCDHA10 EIF4ENIF1 ZBTB18 OR6Y1 ODAM LIG1 ZNF423 GRB7 ZNF443 PTPRC NDUFA2 P4HB TEAD4 RFC3 NT5C FZD9 TNP1

Column: 41598_2018_25357_MOESM4_ESM.xlsx-Pathway_database-Unnamed_670
Caption: we queried the induced DE genes in the MSigDB database32. Nine of the top 1**5**  Supplementary table 5
Genes (36): IL11RA PARP1 KCNN1 KCNK6 LIG3 TP53 PALM RFC4 ZNF45 MORC1 SLC25A22 MYLIP TRAF7 ELOA SRCAP MAGEE1 PTPRZ1 NDE1 NDUFA6 LANCL2 EIF4G1 GPR68 PCDHA11 GABARAP TENM1 PABPC4 TERF2 PDPK1 ZNF24 NT5E OR7A10 PSMA5 SMG7 GRIA1 POLR3H NRCAM

Column: 41598_2018_25357_MOESM4_ESM.xlsx-Pathway_database-Unnamed_671
Caption: we queried the induced DE genes in the MSigDB database32. Nine of the top 1**5**  Supplementary table 5
Genes (36): MAL EIF4G2 OLFM1 NDUFA9 KCNMA1 MORF4L2 GRIA2 PTS POLR3K PADI4 LAPTM4A RFC5 PARP2 PSMA6 NRDC SLC25A3 SREBF1 NDUFA1 OR7A17 NT5M PCDH1 SNAP23 TCF12 PCDHA2 KCNN3 GPR75 ZNF593 ZNF254 TERF2IP GABBR1 TP63 PDYN LIG4 MYLK TRAIP IL12RB1

Column: 41598_2018_25357_MOESM4_ESM.xlsx-Pathway_database-Unnamed_672
Caption: we queried the induced DE genes in the MSigDB database32. Nine of the top 1**5**  Supplementary table 5
Genes (36): OR7A5 IL12RB2 ONECUT2 LIMD1 SLC25A4 LARGE1 MYO3A RGS19 POP1 RAB26 ADGRG3 TFAM NDUFA13 NDUFAB1 GRIA3 MPG PARP3 TRAT1 TP73 KCNN4 PENK GABBR2 ZNF74 MALL ZNF281 EIF4G3 NTHL1 PAIP1 PSMA7 SNAP25 PCDHA3 KCNMB2 NRGN PCDH11X SREBF2 TCF15

Column: 41598_2018_25357_MOESM4_ESM.xlsx-Pathway_database-Unnamed_673
Caption: we queried the induced DE genes in the MSigDB database32. Nine of the top 1**5**  Supplementary table 5
Genes (36): MPHOSPH10 ADGRV1 PF4 KCNQ1 KCNMB3 TRAK1 NUDT2 RAB3D GABRA1 EIF4H ZNF76 SLC25A5 POP4 LASP1 LIMK1 NDUFB6 OR7C1 TFAP2A MYOD1 SRPK1 RICTOR NDUFA2 NRP1 OPHN1 ZNF345 PARP4 TRERF1 GRIA4 IL13RA1 PAIP2 SNAP29 PSMA8 MARCO TCF19 PCDHA4 PCDH12

Column: 41598_2018_25357_MOESM4_ESM.xlsx-Pathway_database-Unnamed_674
Caption: we queried the induced DE genes in the MSigDB database32. Nine of the top 1**5**  Supplementary table 5
Genes (36): RNF11 LCK MAS1 TFAP2B TRIM13 LIPA SNAPIN IL15 PCMT1 NAA10 PCDHA5 EIF5 SRPK2 OR7C2 GPRC5A NDUFS1 NRP2 KCNQ2 GABRA2 NDUFA6 PSMB1 NUDT21 PIK3CA ZNHIT3 ZNF350 TRAPPC2 RACGAP1 PAIP2B MPHOSPH8 GRID2 KCNMB4 POP7 SLC26A2 PCDH7 TCF25 OSTF1

Column: 41598_2018_25357_MOESM4_ESM.xlsx-Pathway_database-Unnamed_675
Caption: we queried the induced DE genes in the MSigDB database32. Nine of the top 1**5**  Supplementary table 5
Genes (35): TCF3 NRSN1 TRERF1 RNH1 KCNQ3 ZNF396 NDUFA9 RAG1 SLC26A3 TFAP2C PPARGC1A PCNP GPRC5C LIPC MPO KCNN1 GRIK1 LCP1 NUDT3 PCDH8 PIK3CG OTX2 NAA15 SNCAIP EIF5A NDUFS2 MC1R SRRM1 GABRA3 PCDHA6 IL17RB OR7D2 TRIM28 PAK1 PSMB10

Column: 41598_2018_25357_MOESM4_ESM.xlsx-Pathway_database-Unnamed_676
Caption: we queried the induced DE genes in the MSigDB database32. Nine of the top 1**5**  Supplementary table 5
Genes (35): MRE11 TRIM22 ZNF423 NAA16 TCF4 PCDHA1 ELMO1 TRIM38 NUDT4 PAK2 PSMB2 PCDHA7 KCNN3 NRTN PIK3R1 MC2R SRSF1 LDHA GABRA4 PPARGC1B GRIK2 RAPGEFL1 IL18R1 SLC26A4 ROS1 SNX1 KCNQ5 OR7D4 P2RX5 TFAP4 NDUFAB1 PCSK1 NDUFS3 GRID2 LIPE

Column: 41598_2018_25357_MOESM4_ESM.xlsx-Pathway_database-Unnamed_677
Caption: we queried the induced DE genes in the MSigDB database32. Nine of the top 1**5**  Supplementary table 5
Genes (35): PSMB3 TRIP6 RPA1 NDUFB6 PIK3R2 LDHD NRXN1 SLC27A4 GRIK1 PPIH NAA50 PCDHA10 ZNF593 GRIK3 NUDT5 PCDHA8 RASA1 ELP3 MC3R TRIM24 OR7G1 MRPL19 SNX2 GABRA5 TFCP2 SRSF10 PAFAH1B1 TCF7 KCNS1 PAM PCSK2 IL1R1 KCNN4 LIPT1 NDUFS4

Column: 41598_2018_25357_MOESM4_ESM.xlsx-Pathway_database-Unnamed_678
Caption: we queried the induced DE genes in the MSigDB database32. Nine of the top 1**5**  Supplementary table 5
Genes (35): LITAF RPA2 TCF7L2 NRXN3 NDUFS1 IL1RAP PCDHAC1 NACA NUFIP1 ELP4 PCSK5 SNX3 PIK3R3 LDLRAP1 GABRA6 NDUFS7 TRIM27 MRPL40 GRIK2 PAPPA2 MC5R KDELR1 KCNQ1 PCDHA11 RASGRP4 PSMB4 TFDP1 PPP1R9B ZNF675 SRSF11 GRIK4 OR7G2 SLC28A1 TSC1 PAFAH1B3

Column: 41598_2018_25357_MOESM4_ESM.xlsx-Pathway_database-Unnamed_679
Caption: we queried the induced DE genes in the MSigDB database32. Nine of the top 1**5**  Supplementary table 5
Genes (34): ENDOU MCHR1 IL36R GABRB1 NDUFS8 KDELR2 SLC28A2 GRIK3 TRIM28 NUP62 OR7G3 SRSF12 PCSK6 NTF3 TSHR PCDHAC2 NAE1 SNX4 RBM45 PIK3R5 PPP2CA LETM1 PSMB5 TGFB1 PCDHA2 MSC LMO4 TCFL5 PRKN KCNQ2 RPA3 PAPSS1 GRIN2A NDUFS2

Column: 41598_2018_25357_MOESM4_ESM.xlsx-Pathway_database-Unnamed_680
Caption: we queried the induced DE genes in the MSigDB database32. Nine of the top 1**5**  Supplementary table 5
Genes (34): TSPAN31 SLC29A1 RBP2 PPP2CB GABRB2 GRIK4 NAGPA CRIPTO SRSF2 NDUFS3 PARP1 NDUFV1 NTNG1 KCNQ3 ENOX2 PCDHB11 IL27RA KDR PCDHA3 LGALS4 PAPSS2 GRIN2B MSH2 MDGA1 OR8A1 SORBS1 PSMB6 RPA4 TRIM29 LMTK2 TGFBR1 PCSK9 NUP98 PIK3R6

Column: 41598_2018_25357_MOESM4_ESM.xlsx-Pathway_database-Unnamed_681
Caption: we queried the induced DE genes in the MSigDB database32. Nine of the top 1**5**  Supplementary table 5
Genes (34): OR8B12 KEL RPN1 PCDHB12 MSH3 TEAD4 GRIN1 TGFBRAP1 NAPSA PCDHA4 PSMB7 NTNG2 PARP2 LHCGR TSPAN6 RCAN1 SORL1 GRIN2C OAS1 GABRB3 NECAB3 PPP2R1A IFNLR1 LMX1B PARD3 PDF KCNQ5 MEP1A SRSF4 PLCB1 TRIP11 SLC29A2 NDUFS4 ENPP7

Column: 41598_2018_25357_MOESM4_ESM.xlsx-Pathway_database-Unnamed_682
Caption: we queried the induced DE genes in the MSigDB database32. Nine of the top 1**5**  Supplementary table 5
Genes (32): TTK LIPA PLCB2 OR8B3 NDUFS7 KIR2DL1 IFNL1 RPN2 PPP2R2A PARP3 GRK1 SPACA3 PCDHB15 TRIP13 PSMB8 NUDC TERF2 PCDHA5 SLC2A1 MEP1B KCNS1 GABRD GRIN2A PARD6B SRSF5 MSH4 RET ENTPD4 PDIA2 TGIF1 NECAP2 OAS2

Column: 41598_2018_25357_MOESM4_ESM.xlsx-Pathway_database-Unnamed_683
Caption: we queried the induced DE genes in the MSigDB database32. Nine of the top 1**5**  Supplementary table 5
Genes (33): SPTBN2 OR8B4 PRKN MSH6 SRSF6 IL2RA PPP2R3A PARP4 TRIP4 KIR2DL3 LOX MERTK NDUFS8 SLC2A2 OAS3 PLCB3 GABRE RHOB RSF1 PDIA5 TERF2IP NUMBL PCDHA6 EPB41 THRAP3 GRK4 PSMB9 NCK1 GRIN2B KDELR1 NEDD9 LLGL1 UBB

Column: 41598_2018_25357_MOESM4_ESM.xlsx-Pathway_database-Unnamed_684
Caption: we queried the induced DE genes in the MSigDB database32. Nine of the top 1**5**  Supplementary table 5
Genes (34): NEFL LOXL1 GRIN2C RO60 TFAM LMAN1 SRSF7 PDIA6 PSMC1 TIAL1 OGG1 PAX1 PPP2R3B PCDHA7 UBE2C KDELR2 OR8B8 NXF2 NDUFV1 PCMT1 NCK2 RUVBL1 GRK5 RND1 PCDHB2 MET IL2RB SPTBN4 EPB41L2 GABRG2 SLC2A3 MSL3 KIR2DL4 PLCB4

Column: 41598_2018_25357_MOESM4_ESM.xlsx-Pathway_database-Unnamed_685
Caption: we queried the induced DE genes in the MSigDB database32. Nine of the top 1**5**  Supplementary table 5
Genes (33): PLEKHG2 TIMELESS SQSTM1 PCNP PTPA KIR2DS3 PSMC2 MSMB MELTF GRK6 PAX2 NCSTN NEFM IL2RG GABRQ EPRS1 TFAP2A PCDHA8 RNF103 SRSF9 LMAN2L OR8D1 GRM1 KDR TRPS1 RUVBL2 PCDHB3 UBE2D1 OLA1 LOXL2 PDPK1 NECAB3 SLC2A4

Column: 41598_2018_25357_MOESM4_ESM.xlsx-Pathway_database-Unnamed_686
Caption: we queried the induced DE genes in the MSigDB database32. Nine of the top 1**5**  Supplementary table 5
Genes (34): OR8D2 MIP IL4R PSMC3 PCDHAC1 SRI TFAP2B LONP1 MTF1 PCDHB4 PAX3 SLC2A5 GABRR1 GRM1 NECAP2 PCSK1 KIR2DS4 ODAM PEPD PPP3CB TIMP1 LRP2 UBE2N RNH1 ORC1 NDST1 TSC22D1 KEL ERAP1 GRM2 SSB SAP18 PLXNB1 NEK11

Column: 41598_2018_25357_MOESM4_ESM.xlsx-Pathway_database-Unnamed_687
Caption: we queried the induced DE genes in the MSigDB database32. Nine of the top 1**5**  Supplementary table 5
Genes (34): MTMR2 TIPIN PRDX3 OR8D4 UBE2V1 PCDHAC2 GABRR2 NEK2 NEDD9 PMCH GRM3 TENM1 PCDHB6 GRM2 PCSK2 ORC2 NDUFA13 LONP2 LRRFIP1 MLANA TFAP2C PAX4 SRSF10 ERAP2 SAP30 KIR3DL2 ROBO1 STAT1 SLC2A8 KIR2DL1 PSMC4 GATB IL6R TSC22D3

Column: 41598_2018_25357_MOESM4_ESM.xlsx-Pathway_database-Unnamed_688
Caption: we queried the induced DE genes in the MSigDB database32. Nine of the top 1**5**  Supplementary table 5
Genes (34): TFAP4 TLE1 ERBIN PAX5 UNC13B AFDN SCAF11 PDGFRA KIR2DL3 PCSK5 LPCAT1 STAT2 GRM4 PRKACB NEU4 PSMC5 NEFL PNOC MUTYH PEX13 GRM3 PCDHB11 SLC30A5 NDUFS4 SRSF12 ROBO2 TSSK4 OLFM1 OR8H1 KIRREL3 GAL3ST1 LSM1 IL6ST ORC3

Column: 41598_2018_25357_MOESM4_ESM.xlsx-Pathway_database-Unnamed_689
Caption: we queried the induced DE genes in the MSigDB database32. Nine of the top 1**5**  Supplementary table 5
Genes (34): ORC4 TTF2 MVP SCN2B ERC1 NF2 PSMC6 TFCP2 POMC PCSK6 PAX6 NDUFS5 KISS1R PCDHB12 SLC31A1 GRM4 TLK1 UTF1 IL9R OR8H2 SSR1 MLNR PRKCI KIR2DL4 GAL3ST2 LSM3 ROBO4 ONECUT2 STAT3 GRM5 NEFM LRIT1 PEX6 PDPN

Column: 41598_2018_25357_MOESM4_ESM.xlsx-Pathway_database-Unnamed_690
Caption: we queried the induced DE genes in the MSigDB database32. Nine of the top 1**5**  Supplementary table 5
Genes (34): PCDHB15 PRPF18 MX2 LSM4 PAX7 IRAG2 INSR GRM6 NDUFS7 GRM5 OPHN1 TLK2 KL NEK11 ORC5 PGRMC1 PFDN4 UTP11 PPBP TFDP1 GALNT3 ERGIC2 RORB OR8H3 SCN4B KIR2DS3 NFS1 SSR2 SUB1 PCSK9 MMD PSMD1 TWIST1 SLC31A2

Column: 41598_2018_25357_MOESM4_ESM.xlsx-Pathway_database-Unnamed_691
Caption: we queried the induced DE genes in the MSigDB database32. Nine of the top 1**5**  Supplementary table 5
Genes (33): OSM ERGIC3 VAPA SUFU PSMD10 LRP2 NFYA PAX8 TLR1 KLRC1 NEK2 LSM5 KIR2DS4 IRS4 TGFB1 SLC33A1 PDF RPS19 TWIST2 NDUFS8 GRM7 PGC OR8I2 PHB1 SDCBP STAB1 GALR1 MXD1 GRM6 MME PPY OXER1 PRPF31

Column: 41598_2018_25357_MOESM4_ESM.xlsx-Pathway_database-Unnamed_692
Caption: we queried the induced DE genes in the MSigDB database32. Nine of the top 1**5**  Supplementary table 5
Genes (33): SUPT16H PSMD11 OR8J1 VAPB TLR3 KLRC2 RPS6KA3 NECAB3 MMP14 ERLIN1 ITGA1 STAB2 PBX1 GRM8 CPQ OSTF1 PDIA2 MXI1 LSM6 PHEX SLC34A1 NEU4 PCDHB2 GRM7 TGFBR1 UBB GALR2 PA2G4 KIR3DL2 LRPPRC PRPF8 SDHA NFYB

Column: 41598_2018_25357_MOESM4_ESM.xlsx-Pathway_database-Unnamed_693
Caption: we queried the induced DE genes in the MSigDB database32. Nine of the top 1**5**  Supplementary table 5
Genes (34): OR8J3 PDIA5 SLC34A2 KIRREL3 KLRF1 STAP1 PSEN1 SDHC PGGT1B LTK GRPR PSMD12 PI4K2A NEDD8 GRM8 MMP15 SUPT3H TLR4 ITGA10 TGFBRAP1 RPS6KA6 MYBBP1A NFYC PCDHB3 GALR3 OTX2 VEGFA PREX1 NF2 LYST UBE2N PBX3 ERLIN2 PABPC1

Column: 41598_2018_25357_MOESM4_ESM.xlsx-Pathway_database-Unnamed_694
Caption: we queried the induced DE genes in the MSigDB database32. Nine of the top 1**5**  Supplementary table 5
Genes (34): PCDHB4 MMP16 SLC34A3 RTN1 OR8K1 P2RX5 PSMD13 NFS1 PSEN2 PBX4 SENP2 PRKCA MAGEE1 NHP2 ERN1 PABPC4 MYC SUPT4H1 PHB1 KLRG1 KISS1R VEGFB PIGR TLR6 UBE2V1 TGIF1 GAS1 NEK11 PDIA6 STARD3 LUC7L3 GRP GUCY2D ITGA11

Column: 41598_2018_25357_MOESM4_ESM.xlsx-Pathway_database-Unnamed_695
Caption: we queried the induced DE genes in the MSigDB database32. Nine of the top 1**5**  Supplementary table 5
Genes (34): RTN4 PKD1 MYCBP THRAP3 SLC35A1 PAEP LYN PAICS PCDH1 SNU13 PRKCB ITGA2 GRPR TLR7 PCDHB6 SERPINA5 MAGT1 UBN1 SUPT5H KLRK1 PSMD14 GUCY2F PHEX NEK4 NFYA PSMA1 KL GBA2 MMP17 STEAP2 ERO1A OR8K3 PDPK1 VIP

Column: 41598_2018_25357_MOESM4_ESM.xlsx-Pathway_database-Unnamed_696
Caption: we queried the induced DE genes in the MSigDB database32. Nine of the top 1**5**  Supplementary table 5
Genes (34): PRKCD SYNCRIP UBP1 HASPIN MAF PEPD NEK6 NFYB KPNA1 RTN4RL1 KLRC1 PCDH18 PSMD2 MAL ITGA3 PHKA2 PAIP1 TIAL1 PLA2R1 PAFAH1B1 PSMC2 NIN MMP24 ERO1B MYCN VIPR1 NIPSNAP2 TLR8 PDGFRA SLC35A2 STIM1 SGCA OR8K5 GYPB

Column: 41598_2018_25357_MOESM4_ESM.xlsx-Pathway_database-Unnamed_697
Caption: we queried the induced DE genes in the MSigDB database32. Nine of the top 1**5**  Supplementary table 5
Genes (34): STIM2 TLR9 PSMC3 PSMD3 VOPP1 NF2 MAFA KLRC2 SGCB ERP29 GATB PCDHA1 GSK3B TIMELESS PRKCE MYEF2 SLC35A3 TADA2A PICK1 KPNA3 PARN NKX2-1 PDPN ITGA5 RTN4RL2 UBTF MALL MPL GYPC OR8S1 PAFAH1B3 GCA NFYC PODXL

Column: 41598_2018_25357_MOESM4_ESM.xlsx-Pathway_database-Unnamed_698
Caption: we queried the induced DE genes in the MSigDB database32. Nine of the top 1**5**  Supplementary table 5
Genes (34): RUNX1 PIGA VWC2 ITGA8 ERP44 PODXL2 PGRMC1 GYPE PRKCG TMF1 MPP1 MAN1A1 SLC35B2 GCGR NFS1 GTF2I OR8U1 KLRF1 TADA3 PCDHA10 KPNB1 SGCD MYF6 PAPSS1 PARP1 NHP2 NKX2-5 PSMD4 PSMC4 TIMP1 MAFF PEX13 STON1 UHRF1

Column: 41598_2018_25357_MOESM4_ESM.xlsx-Pathway_database-Unnamed_699
Caption: we queried the induced DE genes in the MSigDB database32. Nine of the top 1**5**  Supplementary table 5
Genes (33): MAGT1 KLRG1 PEX6 OR8U8 GCNT1 RUNX2 KTN1 PHB1 TMSB4Y PSMC5 TAF1A ERRFI1 PIGB PCDHA11 TIPIN GZMA SNU13 MAN1B1 PSMD5 NLRP5 NFYC MPP2 MYH9 GTPBP1 ITGA9 UIMC1 WLS STON2 PRKCH PARP3 SLC35B4 PAPSS2 SGCE

Column: 41598_2018_25357_MOESM4_ESM.xlsx-Pathway_database-Unnamed_700
Caption: we queried the induced DE genes in the MSigDB database32. Nine of the top 1**5**  Supplementary table 5
Genes (34): NIN PRKD1 SGCG MAN1C1 PCDHA2 GZMB PFDN4 SLC37A4 MAML1 ESPL1 NGLY1 PSMC6 NNT GTPBP2 STRADA MYO16 PARD3 PRKCQ S100A7 PHEX MPP3 USF1 OR8U9 PSMD6 TLE1 TNF XRCC6 PATZ1 ITGAD PIGC TAF1C GDE1 KLRK1 L2HGDH

Column: 41598_2018_25357_MOESM4_ESM.xlsx-Pathway_database-Unnamed_701
Caption: we queried the induced DE genes in the MSigDB database32. Nine of the top 1**5**  Supplementary table 5
Genes (33): MYO6 MAML2 PARD6B TNFRSF1A TAF1L PAWR PGC STRADB S100B PCDHA3 NKX2-1 ITGAE GUCA1B TLK1 YAF2 NOC4L GFRA2 PI4K2A NIM1K OR9A2 MAOB PIGF KPNA1 PROK1 PSMD7 ESR2 PSMD1 L3MBTL4 PRLHR UTF1 MPZ SLC38A3 HAS1

Column: 41598_2018_25357_MOESM4_ESM.xlsx-Pathway_database-Unnamed_702
Caption: we queried the induced DE genes in the MSigDB database32. Nine of the top 1**5**  Supplementary table 5
Genes (34): PAX1 ETF1 MAP1LC3A YWHAH ITGAM TLK2 SHROOM1 NLRP12 MAML3 NOD2 STX12 PCDHA4 PIGG PROCR MPZL1 PRKN SLC39A1 GFRA3 CPQ PIGR PROKR1 TAF2 VDR HAS2 MYOD1 TNFRSF8 GUCA1C OR9A4 LAMP1 PSMD8 PSMD10 NKX2-5 SART1 KPNA3

Column: 41598_2018_25357_MOESM4_ESM.xlsx-Pathway_database-Unnamed_703
Caption: we queried the induced DE genes in the MSigDB database32. Nine of the top 1**5**  Supplementary table 5
Genes (33): TLR1 PGGT1B ITGAX KPNB1 OR9G1 PROKR2 PAX1 NLRP5 PSMD11 HAS3 SLC39A2 GGCX STX16 PCDHA5 ETFA SHROOM4 SCEL MAP1LC3B NLRP3 GUCY1A1 PROM1 NOL3 TAF5 MRC1 TNFSF13 LANCL1 PSMD9 MAN1A2 PKD1 VEZF1 PAX2 PIGH MAP3K20

Column: 41598_2018_25357_MOESM4_ESM.xlsx-Pathway_database-Unnamed_704
Caption: we queried the induced DE genes in the MSigDB database32. Nine of the top 1**5**  Supplementary table 5
Genes (34): OR9G4 MS4A1 PSME1 MAN1C1 GGT5 PTAFR ITGB1 NOL4 GUCY1B1 PAX2 MAP1LC3C PRRG1 SLC25A6 SLC3A1 LAPTM5 NAA10 PHB1 KTN1 TNK2 NMT1 NNT ZAP70 PCDHA6 PKHD1 PSMD12 VHL PIGK TAF5L STX18 HBEGF SCG2 TLR3 ETFB PAX3

Column: 41598_2018_25357_MOESM4_ESM.xlsx-Pathway_database-Unnamed_705
Caption: we queried the induced DE genes in the MSigDB database32. Nine of the top 1**5**  Supplementary table 5
Genes (34): ITGB3 PIGO NMT2 STX1A MS4A2 MAP1S PTGDR PSME2 SLC3A2 SCIN ZBTB38 EVL NOL6 PHEX NOC4L L2HGDH PAX5 OR9G9 PRRG2 LARGE1 TAF6L NAA15 MAN2B1 GUCY2C GHR SMAD2 PCDHA7 HCAR3 TNP1 PLA2R1 TLR4 PAX3 PSMD13 VPS4B

Column: 41598_2018_25357_MOESM4_ESM.xlsx-Pathway_database-Unnamed_706
Caption: we queried the induced DE genes in the MSigDB database32. Nine of the top 1**5**  Supplementary table 5
Genes (34): SLC40A1 HCN2 PSMD14 PAX4 PAX8 PSEN1 PHKA2 STX5 MSR1 LAT VPS72 PSME4 NOD2 ZDHHC13 TP53 PTGER1 L3MBTL4 ITGB4 SMAD3 GHRHR NNAT EXOC4 PCDHA8 TLR6 NOL8 MAP2K3 TAF8 GUCY2D NAA16 OR9I1 PIGS SCN8A MAP3K11 PODXL

Column: 41598_2018_25357_MOESM4_ESM.xlsx-Pathway_database-Unnamed_707
Caption: we queried the induced DE genes in the MSigDB database32. Nine of the top 1**5**  Supplementary table 5
Genes (34): OR9K2 EXOC5 TAF9 LAX1 TP63 PICK1 SMAD4 PCDHAC1 NOLC1 HCRTR1 STX6 NAP1L1 PODXL2 TLR7 PTGER2 GHSR PSMF1 PAX5 PBX1 MAP2K6 NOD1 MST1R ITGB6 MAP3K12 PSEN2 LAMP1 SCRG1 PSMD2 SLC43A1 ZDHHC17 GUCY2F WWP1 PIGT NOL3

Column: 41598_2018_25357_MOESM4_ESM.xlsx-Pathway_database-Unnamed_708
Caption: we queried the induced DE genes in the MSigDB database32. Nine of the top 1**5**  Supplementary table 5
Genes (33): PIGU MAP3K13 SECTM1 LBR MAP3K10 SLC44A1 MTNR1A PSTPIP1 XAB2 PAX6 ITGB7 GZMA NOL4 LANCL1 ZMIZ2 PBX3 PTGER3 HCRTR2 EXOSC2 PSENEN PCDHAC2 STX7 TLR8 OR9Q1 GIPC1 TARBP1 PIGA TP73 NOD2 PSMD3 NOM1 SMARCA5 NAP1L2

Column: 41598_2018_25357_MOESM4_ESM.xlsx-Pathway_database-Unnamed_709
Caption: we queried the induced DE genes in the MSigDB database32. Nine of the top 1**5**  Supplementary table 5
Genes (34): NOL6 PBX1 PBX4 MTNR1B EXOSC3 NOP10 ITGB8 PSMG1 PTGER4 PIGV SEMA3B PRKD1 LAPTM5 STX8 SMARCB1 XRCC6 LCT MAP3K8 PTAFR PSMD4 TARBP2 ZNF423 MAP3K11 PCDHB10 PIGB GZMB GIPR NPC1L1 TLR9 OR9Q2 NAP1L3 HERPUD1 SLC44A2 TPP1
